Source: Rummagene, which extracts columns of genes from supplementary tables. Genes are given as human symbols even where the study used another organism, and not in the table's order.

Genes (148): IFNA8 CCL24 CCL25 CXCL11 CXCL3 IL10RA KDR HLA-F CXCL2 IL32 TAPBP IFNA1 IL12RB2 CCR2 CCL21 CX3CL1 CCR4 KIR2DL3 TNFRSF4 IL7R CCL13 IL2RA PVR TAP1 TNFSF13 IFNGR2 IL4R CCL16 CXCL14 LTA CD80 HLA-DMB CD40 CCL18 ENTPD1 CTLA4 CCL17 CXCL6 CCR3 CCL7 IL12A IL1R1 IL21R CD48 IL9R CXCL1 IL1B CCL20 CCL1 TNFSF14 PDCD1 TGFBR1 IL24 CXCL12 CCL11 CCL23 HLA-G TNFRSF8 TNFSF18 HLA-DPB1 VTCN1 CCL5 HLA-DPA1 ICOSLG LGALS9 CD27 IL1A CD96 IL22 HLA-DRA TNFRSF14 TNFRSF13B B2M TAP2 CD244 IL27RA TNFRSF17 BTNL2 IFNG IL33 HLA-DOA HLA-E CCL27 IL2RG CXCR6 CCR5 IL26 TNFSF15 CCR7 LAG3 CXCR3 CCR10 MICB ULBP1 CD160 IL23A CCR6 CCL2 IL18 CXCR4 CSF1R TNFSF9 HLA-DQA1 CCR8 CD40LG IL6 NT5E HLA-C IL11 IL10 CXCL9 TGFB1 IL10RB PDCD1LG2 TNFSF4 CXCL13 HLA-DOB IL2RB TNFRSF25 CCL8 CD86 IL17B HHLA2 IFNAR2 CCR1 IFNB1 CD28 MICA HLA-A IFNA5 HLA-DQB1 TNFRSF9 IL5 IL1R2 KIR2DL1 IL6R CCR9 CX3CR1 CCL4 CXCR5 CXCL5 CXCL10 CCL19 ICOS HLA-B HLA-DMA CCL22 CD70
Column: mmc2.xlsx-Sheet1-Unnamed_1
Caption: Multimedia component 2

Genes (10): LIPT1 LIAS GLS PDHA1 CDKN2A FDX1 MTF1 DLAT PDHB DLD
Column: mmc1.xlsx-Table_S1-Table_S1_Univariate_survival_analysis_of_10_cuprotosis_molecules_in_1544_patients
Caption: Multimedia component 1

Paper: PMC9988515
